Paper: PMC9752920
Gene lists read by software from the paper's tables and supplementary files (Rummagene). Names were converted to human gene symbols, whatever the organism studied; row order is not kept.

Column: fpls-13-1033577.nxml--Unnamed_0
Caption: 630.40 mg/100 g for apples and 220.80 mg/100 g to 320.18 m/100 g ( **Table 5**)  Mineral content of cashew nut and apple (mg/100 g)CodeS1S2S3S4S5S6S7S8S9S10S11S12S13S14S15S16S17S18S19S20S21S22S23S24S25S26S27S28S29S30
Genes (18): FAU PSMD1 RPS13 RPS15 RPS16 RPS17 RPS18 RPS19 RPS20 RPS21 RPS23 RPS24 RPS25 RPS26 RPS27 RPS28 RPS29 RPS5
